Source: Rummagene, which extracts columns of genes from supplementary tables. Genes are given as human symbols even where the study used another organism, and not in the table's order.

Genes (38): ADGRL1, B4GALT3, BCR, BEST1, C19orf12, CAPN3, CBLC, CCNI, CYP11B1, DDC, ENG, FTSJ1, GABBR1, IL6, JADE2, KIF12, KLC2, LAMA5, LRRC23, MIA, MYG1, NADK, NAGPA, NCSTN, NEK6, NLRP1, NUP85, PEMT, PEX26, PGAP6, POLR3F, PRUNE1, RAB4B, RASA4, REG3A, SLC35F6, TMEM129, UNC119B
Column: supp_gks504_nar-00012-a-2012-File010.pdf-0-Gene_ID
Caption: Supplementary Data

Paper: PMC3439897
